Source: Rummagene, which extracts columns of genes from supplementary tables. Genes are given as human symbols even where the study used another organism, and not in the table's order.

Genes (10): RPL4 RPS5 EEF2 EEF1A1 RPS14 RPS15A RPS3 RPL3 RPSA RPS2
Column: ACP2022-9943571.nxml--Gene_symbol
Caption: factor 1 alpha 1 (EEF1A1), ribosomal protein S15a (RPS15A), and ribosomal protein L4 (RPL4) (**Table 1**)  Hub genes identified by the protein-protein interaction (PPI) networksEEF2RPS2RPS5RPL3RPS3RPS14RPSAEEF1A1RPS15ARPL4

Paper: PMC8813301
